Paper: PMC9564112
Source: Rummagene, which extracts columns of genes from supplementary tables. Genes are given as human symbols even where the study used another organism, and not in the table's order.

Column: cancers-14-04751.nxml--Pathway
Caption: and TALAPRO-1 results are providing much needed granularity of specific genes response to treatment (**Table 6**)  TRITON2 StudyBRCA2 + BRCA1ATMCDK12CHEK2FANCA, NBN, BRIP1, PALB2, RAD51, RAD51B, RAD54L ^^
Genes (13): ATR, BRCA1, BRCA2, BRIP1, CDK12, CHEK2, ERCC2, MLH1, MSH2, MSH6, PALB2, PRKDC, RAD51
